Source: Rummagene, which extracts columns of genes from supplementary tables. Genes are given as human symbols even where the study used another organism, and not in the table's order.

Genes (8): ALKBH5 HNRNPA2B1 IGF2BP1 METTL14 METTL3 WTAP YTHDF1 YTHDF2
Column: fphar-13-873030.nxml--M
Caption: to chemotherapeutic drugs, including doxorubicin, cytarabine, and cyclophosphamide in AML cells (Figure 2 and **Table 4**)  Roles of m6A RNA methylation as regulators of drug resistanceMETTL3FTO/YTHDF2YTHDF2METTL14HNRNPA2B1ALKBH5YTHDF1WTAPIGF2BP1

Genes (38): ADAM19 ADAR AXL BCL2 BMF BNIP3 COL3A1 CUL4A E2F1 EIF3C ETS1 EZH2 FBXW7 FEN1 FOXM1 HK2 HOXA13 JUNB LAMTOR5 LYPD1 MCM4 MYC MZF1 NANOG PKM POU5F1 RAB2B RANBP2 SLC7A11 SOCS2 SOX2 SP1 TACC3 TIMP3 TNFRSF1B USP48 USP7 YAP1
Column: fphar-13-873030.nxml--Target_gene

Paper: PMC9022635
